Paper: PMC4259475
Gene lists read by software from the paper's tables and supplementary files (Rummagene). Names were converted to human gene symbols, whatever the organism studied; row order is not kept.

Column: pone.0113773.s002.doc-3-Gene
Caption: and three angle parameters ∡K(GK+2)E, ∡K(GK+2)F and ∡E(GK)F were used in the inter-motif metric (**S4 Table in S2 File**)  S1 Table, Analysis of the crystal structures of AK of all organisms from Protein Data Bank (PDB). S2 Table, Sorting of AK structures and co-crystals from Protein Data Bank (PDB) according to sequence type and position. S3 Table, Identification of kinases sequentially similar to AK through pairwise sequence alignment of AURKA_HUMAN against the entire kinome present in kinbase v1.1 using blast-p. S4 Table, Geometric parameters of the inter-residue metric for the identification of DFG-loop conformation in kinase based on centre of mass (COM). S5 Table, Performance of the inter-residue metric based on centre of mass (COM) in identifying the DFG-loop conformation of AK. S6 Table, Prioritizing the parameters of the inter-motif metric based on their performance in distinguishing the DFG-conformation of AK. S7 Table, Geometric parameters of the intra-motif DGF- and A-loop metric for the identification of DFG-loop conformation in kinase based on centre of mass (COM). S8 Table, Performance of the intra-residue DFG- and A-loop metric based on centre of mass (COM) in identifying the DFG-loop conformation of AK. S9 Table, Prioritizing the parameters of the intra DFG- and A-loop motif metric based on their performance in distinguishing the DFG conformation of AK. S11 Table, Interacting chemotypes of AK co-crystals present in Protein Data Bank (PDB).(DOC)  Click here for additional data file
Genes (13): AURKB AURKC MARK1 MARK2 MARK4 PDK1 PLK2 PLK4 RPS6KA1 RPS6KB2 SIK2 SIK3 SNRK
